Paper: PMC4463698
Source: Rummagene, which extracts columns of genes from supplementary tables. Genes are given as human symbols even where the study used another organism, and not in the table's order.

Column: ijms-16-11229-s001.xlsx-Table_S4-Table_S4_List_of_target_genes_identified_in_AAA_ChIP-Chip_with_transcription_factors_RUNX1_ELF1_ETS2_and_STAT5_for_the_GO_categories_listed_in_Table_5
Caption: Click here for additional data file
Genes (112): NLGN1, PRKCB, MPZL2, ADA, LITAF, LYN, CCL5, BCL6, ITGB1BP1, SCIMP, NKIRAS1, SEMA4D, IGF1, HES1, PSEN1, HCLS1, RIPK3, PNP, PTK2, PIK3R1, SH2D3C, LRRC32, CD14, PAK3, SORBS3, DUSP10, EVC, KANK1, SASH3, TLE1, LEP, GNA13, LMCD1, RBPMS, SAMSN1, DAPK1, VAPA, LEPROT, FGF13, LCP1, PAG1, TRIB1, RRAGA, PMAIP1, CD83, HLA-DQB2, KCNN4, ZC3HAV1, AVPI1, GRB10, IL1B, GRB2, MECOM, NEDD4, GPR183, BMPR1A, C5AR1, SPRY4, SYK, ERC1, MIER1, UACA, CCR1, SMAD4, PDCD1LG2, NPTN, PTPRC, CSPG4, NFKBID, LGALS9, CCR5, BMI1, RGS2, HLA-DMA, NR1H3, CD3G, MARK2, EFNA1, RRAGB, AKAP12, ANKRD6, DUSP5, JAG1, ITGA8, RNF146, TLR8, BAMBI, RAPGEF1, PRKD1, ADAM17, PIM2, BTK, PLCG1, CD3D, KLF4, ANGPT1, CD1D, PLXNB1, PRKCH, ITGAM, CADM1, TNFSF13, MACF1, PTPN11, CXCR4, GHRL, GHR, PKD2, IKBKG, CD3E, SPRY2, CSF1R

Column: ijms-16-11229-s001.xlsx-Table_S8-Table_S8_List_of_target_genes_identified_in_AAA_ChIP-Chip_with_three_transcription_factors_RUNX1_ELF1_and_STAT5_for_the_GO_categories_listed_in_Table_9
Caption: Click here for additional data file
Genes (110): IL16, DUSP5, RRAGB, ANKRD6, AMOT, ITGA8, CSPG4, CCL5, PMAIP1, MACF1, GHR, HOXA7, BTK, BMI1, DAPK1, GRB2, VCL, PLCG1, MARK2, ITGB7, IL1B, UACA, AGTR1, SIRPA, SCIMP, CKLF, NPTN, MPP1, CCR5, PNP, CD3E, AKAP12, CCR1, NLGN1, CADM1, TREM1, BMPR1A, EVC, CD14, HES1, BCL6, S100A8, TLR8, NKIRAS1, LITAF, PAG1, PTPRM, TRIB1, PKD2, C5AR1, LYN, SNAI2, SASH3, SLC3A2, MPZL2, EFNA1, RGS2, ITGAM, SORBS3, RRAGA, PRKD1, VAPA, LRRC32, SUN2, IKBKG, AVPI1, MECOM, CXCR4, NR1H3, MIER1, PLXNB1, SEMA4D, CSF1R, RNF146, LGALS9, GPR183, SGK1, RAPGEF1, PIM2, ZC3HAV1, HLA-DMA, SMAD7, HLA-DQB2, PRKCH, IGF1, DUSP10, ITGB1BP1, NFKBID, CD83, PAK3, ADAM17, RBPMS, KANK1, SCARB1, JAML, SYK, PTPN11, ADA, HCLS1, PIK3R1, PSEN1, LAMB1, DPYSL3, LAMA3, FGF13, STK10, SPRY4, LMCD1, SMAD4, PTPRC

Column: ijms-16-11229-s001.xlsx-Table_S10-Unnamed_7
Caption: Click here for additional data file
Genes (283): MTIF3, MOAP1, NKTR, QSOX1, S1PR3, SPRY2, A2M, LONP2, ADARB1, TSLIG3A, RALB, MRPL33, RHOC, PSMC5, SULT2B1, RNF19A, RUSC2, PTPRA, GNG2, CX3CR1, CFDP1, KCNMB2, ATP6AP1, SCAP, G6PD, BLCAP, DHCR24, ZNF652, RPL31, DCHS1, ITGA8, GPX3, ADAR, PLEKHO1, FNBP4, SLC3A2, LRRC41, GAPT, ASPH, CLDN1, GEM, IRAG2, EEF1D, PJA2, NDRG2, HDHD2, MEDAG, WWC3, TSC22D3, DCTN1, ZNF385D, ATN1, FBXO32, ATP6V0B, PIGM, HSD17B12, SDC2, ZSWIM8, PES1, PSMA5, ZBTB16, ZC3H12A, JMJD1C, RBM33, FOXO3, JAML, NNMT, TFAP2A, ZNF526, WDR45B, TADA3, HLA-DOB, PAK1IP1, AFF1, NUPR1, ITGA10, KCTD21, TCF25, WDR55, CDC42SE1, CUL1, ADAM17, ACTC1, SYDE1, LMCD1, FCRL2, AFTPH, NQO2, LGR6, OGT, PCBP4, RETREG3, EXOG, LIMA1, RXRB, CRYAB, PDE7A, S100A13, GNPNAT1, PA2G4, SERGEF, PLEKHO2, PMEPA1, LPP, CAST, TMA7, ESAM, DVL3, VCAM1, HEBP1, IPO13, ACOT9, CD37, BTG2, TEAD4, FKBP4, ADAMTS1, PREB, TNC, DSEL, HDDC2, RPN2, LAMB1, HIPK2, NOP56, STOML2, PLXNB1, DYNLL2, ARHGAP10, NAA38, EDNRA, ITPK1, NPSR1, STAT5A, CD69, TIMP4, NET1, ZNF532, GTF2A2, GDI1, FOSL2, FAM133B, LRPAP1, ESYT1, COQ8B, BUD31, ABCG1, SFRP4, SLC1A3, FERMT2, DNAJB12, FHIP2B, ETS1, H3-3B, CXCR4, RIPOR2, PIAS1, SMIM14, ZNF343, FLNC, LEPROT, SLC35H1, TM9SF3, HOXD12, RPL23, CACYBP, JPH2, NCK2, TSPAN3, PYGB, SNW1, ACOT7, SLC43A3, TPD52L2, BMS1, HSPB8, ASTN2, WSB2, SAMD4B, TRAF3IP3, SLC38A2, YBX3, PSMB5, PLN, USB1, PVRIG, RPL14, HSPB2, SCRG1, BCL11B, CYB5R1, PHB1, GUK1, IL1B, CCL18, MGAT1, GLRX, RAD23A, TMOD1, CYFIP2, EFHD1, BLOC1S4, PHF23, RPS18, ANKRD35, EIF4G2, CHD4, PTN, PSMD12, BAMBI, EIF2S1, TLE1, BCL2L2, TRAPPC6B, SFRP1, POMGNT1, MAFF, ANXA11, FHL5, HNRNPUL2, ACP4, NFIC, TOMM40L, MID1IP1, DCN, DGKD, IL33, DUSP26, TSPAN14, KLF4, GCN1, ZNF655, DICER1, ZFR, NECTIN3, LRP1, CHD8, IGF2R, GALNT15, CXCL13, HAX1, PSMB8, NUDT21, GABPB2, NFKBIZ, PSMA4, NDUFB3, RGS16, LAPTM4A, RPL9, CDKN1B, GABBR1, SPOP, SERPING1, CCT3, SAMSN1, PCMTD2, COL1A2, CALD1, FHL1, NDUFAB1, C6orf47, ARL6IP5, XAB2, CSPG4, CCBE1, FAF1, PUS3, PIGX, ENTPD3, RAB5C, CTSZ, RPL7A, ITPA, CD9, RAB27A, RBBP7, MAP4, EHD1, C8orf33, DDOST, RPL11, LEP
